Paper: PMC8721125
Source: Rummagene, which extracts columns of genes from supplementary tables. Genes are given as human symbols even where the study used another organism, and not in the table's order.

Column: DataSheet2.docx-0-Gene_symbol
Caption: Click here for additional data file
Genes (23): HNRNPC, YTHDF3, LRPPRC, YTHDC1, ALKBH5, FTO, METTL16, IGF2BP3, YTHDF2, FMR1, IGF2BP2, HNRNPA2B1, WTAP, YTHDF1, YTHDC2, METTL14, METTL3, RBM15B, IGF2BP1, RBMX, ZC3H13, VIRMA, RBM15

Column: DataSheet2.docx-1-Gene_symbol; DataSheet2.docx-1-Ensemble_ID
Caption: Click here for additional data file
Genes (33): NRP1, HHLA2, LGALS9, TNFRSF9, PDCD1, CD86, TNFRSF18, CD28, TNFSF9, ICOS, VTCN1, CD70, TNFRSF8, CD200, CTLA4, TNFRSF4, TNFRSF25, CD27, CD274, TNFSF15, TIGIT, CD44, CD276, TNFSF18, CD80, BTNL2, LAIR1, TNFRSF14, HAVCR2, TNFSF4, CD200R1, IDO1, IDO2
